Gene lists read by software from the paper's tables and supplementary files (Rummagene). Names were converted to human gene symbols, whatever the organism studied; row order is not kept.

Genes (2142): A4GALT, AAAS, AAMDC, AASS, ABCA3, ABCB1, ABCB10, ABCB7, ABCB8, ABCC12, ABCE1, ABCG2, ABHD1, ABHD10, ABHD11, ABHD14B, ABHD16A, ABHD16B, ABHD17A, ACAA1, ACAA2, ACACA, ACACB, ACAD10, ACAD9, ACADM, ACADS, ACADVL, ACAT1, ACAT2, ACE, ACLY, ACO1, ACO2, ACOT11, ACOT13, ACOT2, ACOT7, ACOT9, ACP1, ACP5, ACR, ACRBP, ACRV1, ACSBG2, ACSF3, ACSL3, ACSL5, ACSL6, ACSS1, ACSS3, ACTA2, ACTB, ACTG2, ACTL7A, ACTL7B, ACTL9, ACTN1, ACTR10, ACTR1A, ACTR2, ACTR3, ACTRT1, ACTRT2, ACTRT3, ACYP1, ADAM18, ADAM2, ADAM20, ADAM32, ADAM7, ADCK5, ADGB, ADH5, ADM, ADPRS, ADRM1, ADSS1, ADSS2, AFF4, AFG1L, AFG3L2, AGA, AGK, AGPAT2, AGPAT3, AGPAT5, AHCY, AIFM1, AIMP2, AK1, AK2, AK3, AK7, AK8, AK9, AKAP14, AKAP3, AKAP4, AKR1B1, AKR1E2, AKR7A2, ALB, ALDH18A1, ALDH1A2, ALDH2, ALDH3A2, ALDH4A1, ALDH5A1, ALDH6A1, ALDH7A1, ALDH9A1, ALDOA, ALDOC, ALKBH6, ALMS1, ALPL, AMACR, AMDHD2, AMN1, AMZ2, ANGEL2, ANKAR, ANKEF1, ANKMY1, ANKRD42, ANKRD45, ANKRD53, ANXA1, ANXA5, ANXA6, AP1G1, AP1M1, AP1S2, AP2A1, AP2A2, AP2B1, AP2S1, AP4B1, AP4S1, APEH, APOA1, APOB, APOO, APRT, APTX, AQP7, ARCN1, ARF1, ARF6, ARFRP1, ARG2, ARHGAP1, ARHGDIA, ARIH2, ARL1, ARL13B, ARL2, ARL3, ARL4A, ARL8A, ARL8B, ARL9, ARMC10, ARMC12, ARMC3, ARMC6, ARMC8, ARMH1, ARMH3, ARPC1A, ARPC2, ARPC3, ARPC4, ARRDC5, ARSA, ART3, ASAH1, ASPH, ASPSCR1, ASRGL1, ASZ1, ATAD1, ATF6, ATIC, ATL3, ATP11C, ATP1A1, ATP1A4, ATP1B3, ATP2A2, ATP2B4, ATP5F1A, ATP5F1B, ATP5F1C, ATP5F1D, ATP5F1E, ATP5IF1, ATP5ME, ATP5MF, ATP5MG, ATP5MJ, ATP5MK, ATP5PB, ATP5PD, ATP5PF, ATP5PO, ATP6AP1, ATP6AP2, ATP6V0A2, ATP6V0D1, ATP6V1A, ATP6V1B2, ATP6V1C1, ATP6V1D, ATP6V1E2, ATP6V1F, ATP6V1G1, ATP6V1H, ATP8B3, ATPAF2, AUH, AXDND1, B4GALT1, B4GALT4, B4GALT7, BAG4, BAG5, BAG6, BAK1, BANF1, BANF2, BBOF1, BBS1, BBS5, BBS7, BCAP29, BCL2L11, BCL2L13, BCL2L14, BCS1L, BDH1, BDNF, BEGAIN, BHMT, BICRA, BID, BIN2, BLMH, BMAL1, BOLA1, BOLA2B, BOLA3, BPGM, BPHL, BPI, BPIFA3, BPNT1, BRI3, BRI3BP, BRWD3, BSG, BSPRY, BTBD16, C1QBP, CA2, CA3, CAB39, CABCOCO1, CABS1, CABYR, CACNA1I, CALM2, CALR, CALR3, CAMK4, CAND1, CANX, CAPN11, CAPNS1, CAPZA1, CAPZA3, CAPZB, CARHSP1, CARM1, CARS2, CATIP, CATSPERD, CATSPERT, CBLN1, CBR1, CBR4, CBY2, CCDC116, CCDC121, CCDC136, CCDC146, CCDC15, CCDC159, CCDC166, CCDC175, CCDC178, CCDC180, CCDC183, CCDC188, CCDC27, CCDC38, CCDC39, CCDC40, CCDC42, CCDC60, CCDC63, CCDC74B, CCDC81, CCDC83, CCDC87, CCDC88B, CCDC90B, CCHCR1, CCIN, CCL2, CCN1, CCNY, CCSAP, CCT2, CCT3, CCT4, CCT5, CCT6A, CCT6B, CCT7, CCT8, CCT8L2, CD151, CD164L2, CD47, CD59, CDC14B, CDC34, CDC50A, CDK5RAP3, CDO1, CDRT4, CEP128, CEP135, CEP44, CEP70, CEP76, CEP95, CES5A, CETN1, CFAP100, CFAP107, CFAP119, CFAP126, CFAP141, CFAP144, CFAP157, CFAP161, CFAP184, CFAP20, CFAP206, CFAP210, CFAP221, CFAP251, CFAP263, CFAP276, CFAP299, CFAP300, CFAP43, CFAP45, CFAP52, CFAP53, CFAP54, CFAP57, CFAP58, CFAP61, CFAP65, CFAP68, CFAP69, CFAP70, CFAP74, CFAP77, CFAP90, CFAP91, CFAP92, CFAP95, CFAP97D1, CFAP99, CFB, CFL1, CFL2, CHCHD3, CHCHD6, CHDH, CHID1, CHKA, CHKB, CIAPIN1, CILP2, CIMAP1A, CIMAP1B, CIMAP1C, CIMAP1D, CIMAP2, CIMAP3, CIMIP2A, CIMIP2C, CIMIP4, CISD1, CISD2, CISD3, CKB, CKLF, CLEC16A, CLGN, CLHC1, CLIC1, CLMN, CLN3, CLN5, CLPB, CLPP, CLPX, CLTC, CLU, CLXN, CMAS, CMPK1, CMTM1, CMTM2, CNBD1, CNBD2, CNDP2, CNGA1, CNNM4, CNOT11, CNP, COA1, COASY, COG2, COIL, COL6A5, COPG2, COPS2, COPS4, COPS5, COPS6, COPS7B, COX20, COX4I1, COX5A, COX5B, COX6A1, COX6B1, COX6B2, COX6C, COX7A1, COX7A2, COX7A2L, COX7B, CPA5, CPD, CPOX, CPPED1, CPQ, CPT1B, CPT2, CPTP, CPVL, CRAT, CRELD2, CRISP2, CRYZ, CS, CSDC2, CSE1L, CSNK1A1, CSNK1G1, CSNK1G2, CSNK2A1, CSNK2A2, CSNK2A2IP, CSNK2B, CSPP1, CST3, CST6, CSTB, CTC1, CTDNEP1, CTF1, CTH, CTSA, CTSF, CUL1, CUL2, CUL3, CUL5, CUTA, CUTC, CYB5B, CYB5D1, CYB5R1, CYB5R2, CYB5R3, CYC1, CYCS, CYLC1, CYLC2, CYP2E1, CZIB, D2HGDH, DARS1, DARS2, DAZAP1, DBI, DBT, DCAF7, DCAKD, DCDC2C, DCST1, DCTN1, DCTN2, DCTN3, DCUN1D1, DDAH2, DDB1, DDHD1, DDI1, DDOST, DDT, DDX39A, DDX4, DDX5, DDX52, DDX6, DEFB116, DEFB119, DEFB129, DESI1, DGCR6L, DGKA, DGKH, DGUOK, DHDH, DHFR, DHODH, DHRS11, DHRS4, DHRS7B, DHTKD1, DHX9, DIABLO, DKKL1, DLAT, DLD, DLEC1, DLG2, DLST, DMAC2L, DMAP1, DNAH1, DNAH10, DNAH12, DNAH14, DNAH17, DNAH2, DNAH3, DNAH6, DNAH7, DNAH8, DNAI1, DNAI2, DNAI3, DNAI4, DNAI7, DNAJA1, DNAJA2, DNAJA3, DNAJA4, DNAJB1, DNAJB13, DNAJB4, DNAJB6, DNAJB8, DNAJC11, DNAJC19, DNAJC30, DNAJC5, DNAJC5B, DNAJC5G, DNAL1, DNAL4, DNALI1, DNASE1L3, DNM2, DNPEP, DOHH, DPM1, DPP3, DPP4, DPP7, DPY19L2, DPY30, DPYS, DPYSL4, DRC1, DRC10, DRC11, DRC11L, DRC2, DRC3, DRC4, DRC7, DRC8, DRC9, DST, DSTN, DTYMK, DUSP18, DUSP21, DYDC1, DYNC1H1, DYNLL1, DYNLL2, DYNLRB2, DYNLT1, DYNLT2, DYNLT2B, ECH1, ECHDC1, ECHS1, ECI1, ECI2, EDC4, EEF1A1, EEF1D, EEF1E1, EEF1G, EEF2, EEFSEC, EFCAB10, EFCAB12, EFCAB14, EFCAB3, EFCAB5, EFCAB6, EFCAB8, EFCAB9, EFHB, EFHC1, EFHC2, EFNA1, EFR3A, EIF2AK2, EIF3A, EIF3B, EIF3CL, EIF3E, EIF3F, EIF3I, EIF3L, EIF3M, EIF4A1, EIF4A2, EIF4E, EIF5A, EIF6, ELOC, ELSPBP1, EML6, ENKUR, ENO1, ENO3, ENO4, ENOPH1, ENPP3, ENPP5, ENTPD1, EPHX1, EPPIN, EQTN, ERG28, ERICH6, ERLIN2, ERO1B, ERP44, ESD, ESPL1, ESPN, ETF1, ETFA, ETFDH, ETFRF1, EXOC2, EXOC5, EZR, FAAH, FABP3, FABP5, FAHD2A, FAM161A, FAM162A, FAM170B, FAM186A, FAM187A, FAM221A, FAM221B, FAM228B, FAM81B, FARP1, FBP1, FBXO36, FBXO6, FBXW9, FCHSD1, FDPS, FDX1, FDX2, FDXR, FER, FER1L5, FH, FHIT, FHL1, FIS1, FKBP1A, FKBP2, FKBP4, FLAD1, FLNB, FLT1, FMR1NB, FNDC8, FNTA, FSCB, FSCN1, FSCN3, FSIP2, FSTL5, FTH1, FTL, FTMT, FUCA1, FUNDC2, FXN, FXR1, G6PC3, G6PD, GAA, GALC, GALE, GALK1, GALM, GALNT3, GALNTL5, GALT, GANAB, GAPDH, GAPDHS, GARIN1A, GARIN2, GARIN3, GARIN5A, GARS1, GATC, GATD1, GATD3, GBA2, GCDH, GCLC, GCLM, GCN1, GDE1, GDF3, GDI1, GDI2, GDPD4, GDPGP1, GEMIN4, GEMIN6, GET3, GET4, GFER, GFPT1, GFUS, GGA3, GGH, GHITM, GK2, GLB1, GLB1L, GLB1L3, GLG1, GLIPR1L1, GLIPR1L2, GLMN, GLO1, GLOD4, GLRX3, GLRX5, GLUD1, GLUL, GLYCTK, GML, GMPR2, GNPAT, GNPDA2, GNPNAT1, GNPTG, GNS, GOLT1B, GORASP2, GOT1, GOT1L1, GOT2, GPAT4, GPD2, GPI, GPR155, GPR161, GPX3, GPX4, GRHPR, GRK3, GRK4, GRPEL1, GSG1, GSK3A, GSK3B, GSN, GSPT2, GSR, GSTK1, GSTM1, GSTM3, GSTM4, GSTO2, GSTP1, GSTT2, GSTT4, GSTZ1, GUK1, GUSB, GZMB, H1-7, H2AC19, H2AC21, H2AL3, H2AZ2, H2BC18, HACD3, HACE1, HACL1, HADH, HADHA, HADHB, HAGH, HAGHL, HBB, HDAC11, HDDC2, HDGFL1, HDHD2, HDHD3, HDHD5, HEATR4, HEATR9, HEMGN, HERC4, HERPUD2, HEXA, HHAT, HIBADH, HIBCH, HIGD1A, HINT2, HIP1, HIPK2, HK1, HK2, HMGCL, HMOX2, HNRNPA2B1, HNRNPA3, HNRNPD, HNRNPH1, HNRNPK, HNRNPL, HNRNPM, HNRNPU, HNRNPUL2, HPRT1, HSBP1, HSCB, HSD17B10, HSD17B12, HSD17B8, HSDL1, HSDL2, HSP90AA1, HSP90AB1, HSP90B1, HSPA13, HSPA1L, HSPA2, HSPA4, HSPA4L, HSPA5, HSPA6, HSPA8, HSPA9, HSPB1, HSPB9, HSPBP1, HSPD1, HSPE1, HSPH1, HTATIP2, HTRA1, HTRA2, HUWE1, HYOU1, IARS2, IBA57, IDE, IDH1, IDH2, IDH3A, IDH3B, IDH3G, IDI1, IER3IP1, IFI30, IFT20, IFT25, IFT38, IFT56, IGBP1, IGSF5, IL12A, IL12B, IL34, IL4I1, IMMP1L, IMMT, IMPA1, INPP1, INSL6, IP6K1, IPO4, IPO5, IQANK1, IQCF1, IQCF2, IQCF5, IQCF6, IQCH, IQGAP2, IQUB, IRGC, ISCA2, ISCU, ISOC1, ISOC2, ISYNA1, ITPRIPL1, IZUMO1, IZUMO2, IZUMO4, JAGN1, JMJD6, KARS1, KATNAL2, KCNU1, KCTD11, KEAP1, KERA, KGD4, KHDRBS1, KIDINS220, KIF27, KIF3B, KIF9, KLHDC9, KLHL10, KLHL28, KNSTRN, KPNA2, KPNA3, KPNA4, KPNB1, KRT1, KRT10, KRT14, KRT17, KRT4, KRT75, KRT78, KRT79, KRT80, KRT85, KYAT3, L2HGDH, L3HYPDH, LACTB, LACTB2, LAMP1, LAMP2, LANCL1, LANCL2, LAP3, LCMT1, LCN12, LCN15, LCP1, LDHA, LDHAL6B, LDHC, LELP1, LETM1, LETM2, LETMD1, LGALSL, LGMN, LIN7A, LIPE, LIPT2, LKAAEAR1, LMNA, LMNTD1, LMNTD2, LONP1, LPCAT3, LPP, LRCOL1, LRGUK, LRP2, LRP2BP, LRRC14, LRRC18, LRRC23, LRRC28, LRRC34, LRRC43, LRRC47, LRRC51, LRRC57, LRRC59, LRRC63, LRRC71, LRRC72, LRRC74A, LRRC8A, LRRCC1, LRRD1, LRRIQ3, LTA4H, LTF, LUC7L2, LUZP2, LY6G5B, LY6G5C, LYPD4, LYPLA1, LYPLAL1, LYRM4, LYRM7, LYZL1, LYZL4, LYZL6, LZTFL1, MACROD1, MAIP1, MAN2C1, MANBA, MANF, MAOA, MAPRE2, MARCHF10, MARCHF5, MARK3, MARS2, MATN1, MATR3, MBLAC2, MCAT, MCCC1, MCCC2, MCM6, MCTS1, MCU, MCUR1, MDH1, MDH1B, MDH2, ME1, ME2, MECR, MEMO1, METAP1D, METAP2, METTL26, METTL27, MEX3D, MFAP2, MFF, MFGE8, MGAT4D, MGST3, MICOS13, MIF, MIPEP, MIX23, MLF1, MLLT1, MLST8, MLYCD, MMAA, MMAB, MMEL1, MMP7, MMUT, MNMIP1, MNS1, MON2, MORN2, MORN3, MORN5, MOSPD2, MPC1L, MPC2, MPDU1, MPI, MPST, MR1, MRI1, MROH1, MROH2B, MROH7, MROH8, MROH9, MRRF, MS4A13, MS4A14, MS4A5, MSLN, MSMB, MSMP, MSRA, MT-ATP6, MT-ATP8, MT-CO1, MT-CO2, MT-CO3, MT-CYB, MT-ND1, MT-ND2, MT-ND3, MT-ND4, MT-ND5, MTCH1, MTCH2, MTHFD1, MTHFD1L, MTHFD2L, MTHFS, MTPN, MTRES1, MTX1, MTX2, MTX3, MVP, MYBPH, MYCBP, MYCBPAP, MYG1, MYH10, MYL6, MYO3A, NAA11, NADK2, NAE1, NAGA, NAGLU, NANS, NAP1L1, NAPA, NAPG, NARS1, NARS2, NASP, NAXD, NAXE, NCF4, NCSTN, NDC1, NDRG3, NDUFA1, NDUFA10, NDUFA11, NDUFA12, NDUFA13, NDUFA2, NDUFA5, NDUFA6, NDUFA7, NDUFA8, NDUFA9, NDUFAB1, NDUFAF4, NDUFAF5, NDUFAF7, NDUFAF8, NDUFB1, NDUFB10, NDUFB11, NDUFB2, NDUFB3, NDUFB4, NDUFB5, NDUFB6, NDUFB7, NDUFB8, NDUFB9, NDUFC2, NDUFS1, NDUFS2, NDUFS3, NDUFS4, NDUFS5, NDUFS6, NDUFS7, NDUFS8, NDUFV1, NDUFV2, NDUFV3, NEB, NEDD8, NEURL2, NFS1, NFU1, NFXL1, NGF, NIF3L1, NIPSNAP1, NIPSNAP2, NIPSNAP3A, NIT1, NIT2, NKIRAS2, NLRX1, NME2, NME4, NME5, NME7, NME8, NMRAL1, NNT, NOXRED1, NPAS2, NPC2, NPEPL1, NPEPPS, NPNT, NPPC, NPTX2, NQO1, NQO2, NRDC, NSF, NSFL1C, NSUN7, NT5C1B, NT5C3B, NT5E, NTF3, NTPCR, NUCB1, NUCB2, NUDC, NUDT15, NUDT2, NUDT3, NUDT9, NUP155, NUP188, NUP205, NUP210, NUP210L, NUP35, NUP54, NUP58, NUP62, NUP93, NUP98, NUTF2, NXN, OAT, OAZ3, OCIAD1, OCIAD2, ODAD1, ODAD2, ODAD3, ODAD4, ODF1, ODF2, OGDH, OPA1, OPA3, OPLAH, OR2D2, ORM1, OSBP2, OSBPL5, OSTF1, OTUB1, OTUB2, OVCA2, OXCT1, OXSM, OXSR1, P4HB, PA2G4, PABPC1, PACRG, PACS1, PADI2, PAFAH1B3, PAICS, PAK3, PAM, PAM16, PAOX, PARK7, PARL, PARS2, PATE1, PC, PCBP2, PCCA, PCCB, PCK2, PCMT1, PCNX4, PCSK1N, PCSK4, PCYT1A, PDCD5, PDCD6, PDCD6IP, PDCL2, PDE10A, PDE1A, PDE6D, PDHA1, PDHA2, PDHB, PDHX, PDIA3, PDIA6, PDILT, PDK2, PDK3, PDP1, PDPR, PDXDC1, PDXK, PDXP, PDZD9, PEBP1, PEBP4, PEF1, PEX3, PFDN4, PFKM, PFKP, PFN1, PFN3, PGAM1, PGAM2, PGAM5, PGD, PGK1, PGM1, PGP, PGRMC2, PGS1, PHB1, PHB2, PHGDH, PHKG2, PHOSPHO1, PHPT1, PHTF1, PHYHIP, PHYKPL, PI4K2B, PIERCE1, PIERCE2, PIP, PIP5K1A, PITPNA, PITRM1, PIWIL1, PKD2L2, PKIB, PKM, PLA2G6, PLA2G7, PLBD1, PLBD2, PLCD4, PLCZ1, PLG, PLIN3, PLPP1, PLSCR2, PM20D1, PMFBP1, PMM2, PMPCA, PMPCB, PNPLA7, PNPLA8, PNPT1, POC1A, POC1B, POC5, POLDIP2, PPA2, PPEF1, PPIA, PPIB, PPIL6, PPM1A, PPM1B, PPME1, PPOX, PPP1CA, PPP1CB, PPP1CC, PPP1R2, PPP1R36, PPP1R7, PPP2CA, PPP2CB, PPP2R1A, PPP2R1B, PPP2R2A, PPP2R2B, PPP2R5A, PPP2R5C, PPP2R5E, PPP3CC, PPP3R2, PPP4C, PPP4R1, PPP6C, PPT1, PRADC1, PRCP, PRDX1, PRDX4, PRDX5, PRDX6, PRELID3B, PREP, PRG3, PRKACA, PRKACB, PRKAG2, PRKAR1A, PRKAR1B, PRKAR2A, PRKCD, PRKCQ, PRKX, PRM1, PRM2, PRMT1, PRMT5, PRNP, PROCA1, PROK2, PROM1, PRPF38B, PRPS1, PRPS1L1, PRPSAP1, PRPSAP2, PRR14L, PRR30, PRSS37, PRSS38, PRSS48, PRSS50, PRSS54, PRSS55, PRSS58, PRUNE1, PRXL2A, PRXL2B, PSMA1, PSMA3, PSMA4, PSMA5, PSMA6, PSMA7, PSMA8, PSMB1, PSMB2, PSMB3, PSMB4, PSMB5, PSMB6, PSMB7, PSMC1, PSMC2, PSMC3, PSMC4, PSMC5, PSMC6, PSMD1, PSMD11, PSMD12, PSMD13, PSMD14, PSMD2, PSMD3, PSMD4, PSMD5, PSMD6, PSMD7, PSMD8, PSMD9, PSME1, PSME3, PSME4, PSMG1, PSMG2, PSPC1, PTBP1, PTGDS, PTGES2, PTGES3, PTGR1, PTGR2, PTN, PTP4A1, PTP4A2, PTPA, PTPMT1, PTPRT, PTRH2, PTRHD1, PUDP, QDPR, QPCTL, QRICH2, QSOX1, RAB10, RAB11B, RAB14, RAB15, RAB17, RAB18, RAB1A, RAB1B, RAB26, RAB28, RAB2A, RAB2B, RAB32, RAB35, RAB42, RAB4A, RAB4B, RAB5A, RAB5C, RAB8A, RAB8B, RABL2B, RACK1, RAD23B, RAE1, RALA, RAN, RANBP17, RANBP6, RANGRF, RARRES1, RARS1, RBP4, RCC1, RCN2, RDH11, RDH14, REEP6, RELCH, REXO2, RFK, RGS22, RGSL1, RHCG, RHOA, RIBC2, RIDA, RIIAD1, RLBP1, RMC1, RMDN1, RMDN2, RNASE10, RNASE13, RNASE4, RNASE6, RNH1, ROGDI, ROMO1, ROPN1, ROPN1L, RP2, RPIA, RPL10L, RPL11, RPL14, RPL15, RPL3, RPL35, RPL4, RPL5, RPLP0, RPN1, RPN2, RPS10, RPS11, RPS12, RPS16, RPS18, RPS3, RPS3A, RPS4Y1, RPS5, RPS6KA3, RPS9, RSPH1, RSPH10B, RSPH14, RSPH3, RSPH6A, RSPH9, RTCB, RTN3, RTRAF, RUNDC3A, RUNX2, RUVBL1, RUVBL2, SAMD15, SAMM50, SAR1A, SAR1B, SARAF, SARS1, SARS2, SAXO1, SAXO4, SAXO5, SAXO6, SBDS, SCAMP2, SCAMP3, SCCPDH, SCFD1, SCGB2A2, SCN2A, SCO1, SCRG1, SCRN2, SDF4, SDHA, SDHAF2, SDHAF4, SDHB, SDHD, SDR39U1, SEC11A, SEC13, SEC22B, SEC23A, SEC24B, SEC61A2, SEH1L, SELENOF, SELENOT, SELENOV, SEMA3D, SEPTIN10, SEPTIN12, SEPTIN4, SEPTIN7, SERAC1, SERPINA1, SERPINA5, SERPINB6, SERPINE2, SERPINE3, SERPINH1, SESN3, SF3B3, SFPQ, SGTA, SH3GL3, SH3GLB1, SHCBP1L, SHH, SIAE, SIRPD, SIRT3, SIRT5, SKIC8, SKP1, SLC16A1, SLC22A14, SLC25A1, SLC25A10, SLC25A11, SLC25A12, SLC25A13, SLC25A15, SLC25A16, SLC25A17, SLC25A19, SLC25A2, SLC25A20, SLC25A22, SLC25A24, SLC25A25, SLC25A3, SLC25A31, SLC25A32, SLC25A35, SLC25A37, SLC25A4, SLC25A40, SLC25A41, SLC25A42, SLC25A46, SLC25A5, SLC25A51, SLC25A6, SLC26A6, SLC26A8, SLC2A3, SLC2A5, SLC30A3, SLC30A9, SLC35A4, SLC35B1, SLC36A1, SLC3A2, SLC44A5, SLC4A11, SLC6A16, SLC9B1, SLC9C1, SLCO6A1, SLFNL1, SLIT3, SMC1A, SMCP, SMG8, SMPD2, SMPD4, SMPDL3A, SMYD5, SNAP23, SNAP29, SNRPB, SNRPD3, SNTN, SNX6, SOD2, SOD3, SORD, SORT1, SPA17, SPACA1, SPACA3, SPACA4, SPACA5, SPACA9, SPACDR, SPAG11B, SPAG16, SPAG17, SPAG4, SPAG6, SPAG8, SPAM1, SPATA17, SPATA18, SPATA19, SPATA20, SPATA24, SPATA3, SPATA31F3, SPATA4, SPATA45, SPATA6, SPATA6L, SPATA7, SPATC1, SPATC1L, SPATS1, SPCS2, SPCS3, SPEF2, SPEM1, SPEM2, SPESP1, SPG7, SPINK6, SPINK9, SPMAP2, SPMAP2L, SPMIP1, SPMIP10, SPMIP11, SPMIP6, SPMIP7, SPMIP8, SPMIP9, SPOCK1, SPP1, SPRYD4, SPZ1, SQOR, SRPK1, SRPK2, SRPRB, SRR, SSBP1, SSC4D, SSMEM1, SSNA1, ST13, ST6GAL1, STAT4, STIP1, STK33, STK39, STKLD1, STOM, STOML2, STPG1, STPG3, STPG4, STRADA, STUB1, STUM, STX12, STX2, STX5, STXBP2, STYXL1, SUCLA2, SUCLG1, SUCLG2, SUGP2, SUN3, SUN5, SUOX, SURF1, SYNGR4, SYNJ2BP, SYPL1, TAF5, TAGLN2, TALDO1, TAMM41, TARDBP, TARS2, TASOR, TATDN3, TBATA, TBC1D21, TBCD, TBCE, TBL2, TCHP, TCN2, TCP1, TCP11, TCP11L1, TDRD1, TECR, TEKT1, TEKT2, TEKT3, TEKT4, TEKT5, TEKTIP1, TEKTL1, TENT5C, TEX101, TEX13B, TEX26, TEX29, TEX35, TEX36, TEX46, TEX47, TEX50, TEX52, TEX55, TFAM, TFPI, TFPI2, THEM4, THNSL1, THOP1, TIMCC, TIMM13, TIMM17B, TIMM21, TIMM23, TIMM44, TIMM50, TIMP2, TIPRL, TKFC, TKTL1, TLCD3A, TM9SF2, TMCO2, TMED10, TMED2, TMED9, TMEM11, TMEM126A, TMEM143, TMEM145, TMEM14C, TMEM177, TMEM190, TMEM191C, TMEM202, TMEM205, TMEM210, TMEM232, TMEM239, TMEM33, TMEM38B, TMEM53, TMEM65, TMEM89, TMPRSS12, TNFAIP2, TOLLIP, TOMM20L, TOMM22, TOMM34, TOMM40, TOMM40L, TOMM5, TPCN2, TPI1, TPK1, TPP1, TPP2, TPPP2, TPRG1L, TPT1, TRAP1, TRAPPC1, TRAPPC11, TRAPPC2, TRAPPC2L, TRAPPC3, TRAPPC4, TRAPPC5, TRAPPC6A, TRAPPC6B, TRAPPC8, TRIM23, TRIM32, TRIM34, TRIM42, TRIM69, TRNT1, TSFM, TSGA10, TSGA13, TSKS, TSLIG1, TSLIG3A, TSN, TSNAX, TSNAXIP1, TSPAN6, TSPAN8, TSSK1B, TSSK2, TSSK3, TSSK4, TSSK6, TTC16, TTC19, TTC29, TTC6, TTC8, TTF2, TTLL12, TTLL5, TTR, TUBA3E, TUBA8, TUBB, TUBB2A, TUBB2B, TUBB3, TUBB4A, TUBB4B, TUBB6, TUFM, TXN2, TXNDC17, TXNDC8, TXNL1, TXNRD1, TXNRD2, TXNRD3, UAP1, UBA1, UBA6, UBAC1, UBE2D3, UBE2J1, UBE2L3, UBE2M, UBE2N, UBE2V1, UBL4B, UBQLN1, UBR4, UBTD1, UBXN11, UBXN4, UBXN6, UCHL1, UCHL3, UCHL5, UFD1, UGGT2, UGP2, UMODL1, UQCC1, UQCC2, UQCR10, UQCRB, UQCRC1, UQCRC2, UQCRFS1, UQCRH, UQCRQ, USO1, USP2, USP25, USP4, USP5, USP7, VAMP1, VAMP3, VAPA, VAPB, VARS1, VAT1, VCL, VCP, VDAC1, VDAC2, VDAC3, VKORC1, VKORC1L1, VMO1, VNN2, VPS13A, VPS25, VPS28, VPS29, VPS33A, VPS35, VPS4A, VPS51, VRK3, VSIG10L, VSTM2A, VTA1, VTN, VWA8, WARS1, WARS2, WASF2, WBP2NL, WDR1, WDR37, WDR38, WDR64, WDR77, WDR87, WDR93, WDTC1, WFDC2, WFDC3, WRNIP1, WWP2, XPNPEP1, XPNPEP3, XPO1, XPO7, XPR1, XRRA1, YBX2, YOD1, YPEL2, YRDC, YWHAB, YWHAE, YWHAG, YWHAQ, YWHAZ, ZAN, ZC2HC1B, ZMPSTE24, ZMYND12, ZNF335, ZNRD2, ZPBP, ZPBP2
Column: 12864_2025_11258_MOESM2_ESM.xlsx-Table_S2-Unnamed_2

Genes (145): ACP1, ACTG2, ADAM2, ADAM32, AGA, AKR1B1, ARHGDIA, ASPH, ATP6AP2, ATP6V0D1, BPIFA3, BSPRY, CA2, CALM2, CALR, CANX, CBY2, CCSAP, CFL1, CLGN, CLIC1, CLU, CMPK1, CPPED1, CRYZ, CSNK1G2, CUTC, DBI, DDT, DEFB119, DNAJA1, DNAJB6, DNASE1L3, DPP3, EEF1A1, EEF1G, EIF2AK2, ELSPBP1, ENO3, EQTN, ERP44, ESD, EZR, FABP3, FBP1, FHL1, FSTL5, GALK1, GALM, GCLC, GDF3, GDI1, GDI2, GLIPR1L1, GLIPR1L2, GOT1, GPI, GZMB, HDHD2, HSP90B1, HYOU1, IMPA1, ISOC1, KIF27, KPNB1, MDH1, MFAP2, MIF, MLF1, MPI, MSMB, MVP, MYH10, NANS, NCSTN, NGF, NME2, NPNT, NQO1, NQO2, NTF3, NUTF2, OXSR1, PABPC1, PAFAH1B3, PARK7, PDE10A, PDIA3, PDXP, PDZD9, PEBP1, PGAM2, PGD, PGK1, PHYKPL, PITPNA, PIWIL1, PKD2L2, PLG, PPIB, PPME1, PPP1R7, PRDX1, PRDX4, PRDX6, PROK2, RAB5C, RAN, RCN2, RP2, RPL3, RPL4, RPL5, RPS11, RPS3, RPS4Y1, SCGB2A2, SCRG1, SKP1, SMYD5, SNRPD3, SORD, SPAG11B, TAGLN2, TALDO1, TEX55, TFPI2, TKFC, TMED2, TMEM202, TPK1, TPPP2, TRAPPC5, TSKS, TSLIG3A, TTLL5, TUFM, TXNRD1, UCHL1, UMODL1, VARS1, VNN2, WDTC1, WFDC2, WFDC3
Column: 12864_2025_11258_MOESM2_ESM.xlsx-Table_S3-Unnamed_2

Paper: PMC11755957
